Paper: PMC12624573 (part 1 of 2)
Source: Rummagene, which extracts columns of genes from supplementary tables. Genes are given as human symbols even where the study used another organism, and not in the table's order.

Column: NIHMS2107237-supplement-3.xlsx-HPAP_donors_with_T1DvsND_beta-ID
Genes (993): AAK1, ABCA1, ABCG1, ABHD12, ABHD2, ABHD5, ACBD5, ACIN1, ACVR1B, ADAM10, ADAR, ADM, ADNP2, AFF1, AFF4, AFG3L2, AFTPH, AGAP3, AGPAT5, AHCTF1, AHDC1, AHI1, AIMP1, AK3, AK5, AKAP17A, AKAP9, AKIRIN1, AKT3, ALCAM, ALKBH5, ALPK3, AMD1, AMFR, ANGPT2, ANKH, ANKHD1, ANKRA2, ANKRD12, ANKRD49, ANP32E, AP2B1, AP3B1, APBB2, APC, API5, APLP1, APPL2, APTX, ARCN1, ARFGEF3, ARHGAP5, ARHGEF12, ARHGEF7, ARID1B, ARID4A, ARID4B, ARID5B, ARIH1, ARIH2, ARL4C, ARPP19, ARRDC2, ASH1L, ASXL1, ATAD1, ATE1, ATG12, ATG13, ATM, ATMIN, ATOSA, ATP6V0A1, ATP6V1E1, ATXN1, AVL9, B2M, BAALC, BACE1, BAG5, BAG6, BAZ2A, BAZ2B, BBS5, BBX, BCAP29, BCAS2, BCCIP, BCL7A, BDP1, BEX5, BIRC2, BIRC6, BLOC1S6, BLTP1, BLTP3B, BMERB1, BMF, BNIP2, BOD1L1, BPIFC, BPNT2, BPTF, BRAF, BRD10, BRD2, BRD3, BRD4, BRD7, BRD8, BSDC1, BTBD3, BTG3, C14orf132, C2orf69, C8orf33, C9orf72, CA11, CAND1, CAPN7, CASC3, CASP8AP2, CASTOR2, CBFB, CBX3, CBX4, CCAR1, CCDC174, CCDC186, CCDC47, CCDC93, CCNK, CCNT1, CCNY, CCP110, CCSER2, CD46, CD74, CDC27, CDC42BPB, CDCP1, CDH2, CDK11A, CDK5R1, CDK6, CEBPZ, CELF1, CEMIP2, CENATAC, CEP120, CEP295, CEP350, CEP85L, CEP95, CERS6, CERT1, CETN3, CFAP65, CFAP97, CFL2, CHD1, CHD2, CHD4, CHD6, CHD7, CHD8, CHD9, CHGB, CHPF, CIC, CIMAP1B, CKAP4, CLASRP, CLDN12, CLGN, CLINT1, CLIP1, CLPTM1, CLSTN1, CMTR1, CNNM3, CNOT1, CNOT8, COG3, COPB1, COPS2, COQ10B, CORO7, CPE, CPEB4, CPQ, CPT2, CREB3L2, CREBBP, CREBRF, CRMP1, CRNKL1, CRTC2, CRY1, CRYZL1, CSGALNACT2, CSKMT, CSNK1E, CSNK2A1, CTDSP2, CTNNAL1, CTNNBL1, CTSL, CUL3, CWC22, CWF19L2, CXXC4, CYB5R4, CYLD, DACH1, DCAF16, DDHD1, DDR1, DDX1, DDX18, DDX19A, DDX27, DDX3X, DDX42, DDX52, DEDD2, DEGS1, DEK, DENND4A, DENND5B, DEPP1, DHX15, DHX29, DHX36, DHX40, DHX9, DIAPH1, DIS3, DKK3, DNAJB14, DNAJC10, DNAJC3, DNAJC9, DNM1L, DNM3, DNTTIP2, DOT1L, DST, DSTYK, DUSP4, DUSP8, DYNC2LI1, DYNLL2, EDEM1, EDEM2, EDIL3, EEIG1, EIF2AK2, EIF3J, EIF4E, EIF4E3, EIF4G3, ELAPOR1, ELAVL4, ELF2, ENPP2, ENPP4, EP300, EPM2AIP1, ERCC6L2, ERP44, ESCO1, ETF1, EWSR1, EXOC2, FAM133B, FAM135B, FAM199X, FAM222B, FAM32A, FAR1, FBXL16, FBXO11, FBXO22, FBXO25, FBXO32, FBXO33, FBXW11, FBXW2, FBXW4, FBXW7, FCGRT, FGD4, FGF14, FHL1, FKBP2, FLVCR1, FNBP4, FOXA2, FOXK2, FOXO3, FOXP1, FOXP2, FOXP4, FXYD6, FYTTD1, GAB2, GABARAPL1, GAD1, GADD45B, GARRE1, GATAD2A, GATAD2B, GCC2, GCNT1, GDE1, GFOD2, GIGYF2, GINM1, GIT1, GLO1, GMPS, GNA11, GNAS, GNL3, GNS, GOLGA2, GOLGA3, GOLGA4, GOLGA5, GOLGA8B, GOLGB1, GORASP2, GOT2, GPATCH11, GPATCH2, GPATCH2L, GPATCH8, GPRIN1, GRAMD2B, GRINA, GTF2A1, H1-4, H2AC19, HDAC9, HDGFL3, HECA, HECTD4, HELZ, HERC1, HERC2, HES6, HEXB, HIGD1A, HIPK3, HIVEP2, HLA-A, HLA-B, HLA-C, HLA-DRB1, HLA-E, HLA-G, HLF, HMG20A, HNRNPH3, HNRNPL, HNRNPM, HNRNPUL1, HOOK1, HP1BP3, HSP90B1, HSPA13, HSPA5, HYOU1, ICE1, IDI1, IFI6, IFNGR1, IGSF1, IK, ILF3, IMPA1, INPP1, IRF2BP1, IRF2BP2, IRS2, ISL1, IST1, ITCH, ITPRID2, ITSN2, JADE1, JARID2, JMJD1C, KAT6A, KAT6B, KBTBD3, KCNJ6, KCNMA1, KDM1A, KDM3A, KDM6B, KDSR, KIAA0408, KIAA1143, KIAA2013, KIF1A, KIF3B, KLF13, KLF7, KLHDC2, KLHL24, KMT2A, KMT2C, KMT2E, KPNA1, KPNA3, KPNA4, KPNA5, LAMP1, LAMP2, LARP1B, LARP7, LBR, LCOR, LCORL, LDLR, LEMD2, LGALS3BP, LMO2, LMTK2, LONRF2, LRRC8B, LSM14A, LSR, LUC7L3, LY6E, MACO1, MAFG, MAGED1, MAN1A1, MAN1A2, MAP2, MAP3K2, MAP3K4, MAP4K5, MAP7, MAPK6, MAPRE2, MAPRE3, MARF1, MAZ, MBD1, MBD2, MBD6, MBNL2, MBP, MCPH1, MCTP2, MDK, MECP2, MED10, MED13, MED13L, MED4, MEF2A, MEGF9, MEIS2, MESD, METAP2, METTL14, MIA3, MIB1, MIER1, MIGA1, MITD1, MKKS, MKNK2, MLLT6, MNX1, MOAP1, MPHOSPH8, MROH8, MSANTD4, MSMO1, MT-ATP8, MT-ND4L, MTCL3, MTMR12, MTR, MVD, MYEF2, MYO19, MYSM1, N4BP1, N4BP2, N4BP2L1, NAA16, NASP, NBR1, NCBP3, NCK1, NCOA6, NCOR1, NCR3LG1, NDEL1, NDRG4, NECAP1, NELFE, NEMF, NET1, NEUROD1, NFASC, NFAT5, NFE2L1, NFKBIB, NFX1, NFXL1, NIPBL, NISCH, NKTR, NKX6-1, NMT1, NONO, NPAS4, NPAT, NPLOC4, NR0B1, NR1D2, NR4A1, NRIP1, NSMF, NSRP1, NUB1, NUCB2, NUDT21, NUDT9, NUFIP2, NUP210, NUP58, NXPE3, OARD1, OGA, OGFOD1, OPA1, OPRD1, OPTN, OS9, OSBP, OSBPL2, OSTM1, OTULIN, PAIP1, PAIP2, PAM, PARN, PARP6, PATL1, PAX6, PAXBP1, PCDH17, PCM1, PCNX4, PCSK1, PCSK2, PCYOX1, PDCD7, PDHX, PDIA3, PDIA4, PDK4, PDRG1, PDS5B, PDXDC1, PDZD8, PEG10, PEG3, PET100, PET117, PEX1, PHACTR4, PHF1, PHF20L1, PHF21A, PHF3, PHIP, PIK3C2A, PIK3C3, PIK3CA, PIK3IP1, PIM3, PITPNB, PKN1, PKN2, PLAG1, PLCG2, PLCL2, PLEKHA1, PLEKHB2, PLEKHM1, PLEKHM2, PLOD2, PLXND1, PNN, POLK, POLR2A, POR, PPL, PPM1A, PPME1, PPP1R15A, PPP3R1, PPP4R2, PPP4R3A, PPP6R2, PPT1, PRCP, PRDM2, PRKACA, PRKAR2A, PRNP, PRP4K, PRPF38B, PRR14L, PRSS23, PSD3, PSKH1, PSMB8, PSMD14, PSME4, PTBP2, PTBP3, PTPN1, PTPRA, PUM3, PURB, PXK, QPCT, QSOX1, RAB11FIP2, RAB11FIP5, RAB30, RAB5A, RABGEF1, RAD21, RAD50, RANBP2, RAPGEF2, RARS1, RASD1, RASSF6, RB1CC1, RBBP4, RBBP6, RBFOX2, RBM23, RBM25, RBM26, RBM27, RBM33, RBMX, RBPJ, RC3H2, RCN2, RDH10, RDH11, RDX, RECQL, RELL1, RESF1, RFK, RHBDD2, RHOBTB1, RICTOR, RIMOC1, RIPK1, RNASEH1, RNF103, RNF11, RNF182, RNF216, RNMT, RNPS1, RO60, ROCK1, RORA, RORC, RPAP2, RPL7L1, RPN1, RPP14, RPRD2, RPS29, RPS6KB1, RRM2B, RSRC2, RUNX1T1, RYBP, SAFB, SAFB2, SAMD4B, SAMD8, SAP30L, SAR1A, SAR1B, SBNO1, SC5D, SCAF11, SCD, SCG2, SCG3, SCGB2A1, SCML1, SEC22C, SEC61A1, SEC63, SECISBP2L, SEL1L, SELENOI, SELENON, SEMA6A, SENP5, SENP6, SEPTIN2, SERPINI1, SESTD1, SETD2, SETD5, SETX, SEZ6L2, SFT2D2, SGCE, SGTA, SH3GL1, SH3GLB1, SHOC2, SHPRH, SHROOM3, SHTN1, SIN3A, SLAIN2, SLC18A2, SLC25A16, SLC25A46, SLC31A1, SLC36A4, SLC38A2, SLC39A7, SLC4A7, SLC6A6, SLC71A1, SLC7A2, SLC7A8, SLCO3A1, SLCO5A1, SLK, SLU7, SMAD5, SMC3, SMC5, SMC6, SMCHD1, SMPD4, SMURF1, SNRK, SNW1, SNX13, SNX14, SNX30, SNX9, SOCS7, SORT1, SOS1, SOS2, SPAG9, SPECC1L, SPEN, SREBF2, SREK1, SREK1IP1, SRP54, SRP68, SRPRA, SRRT, SRSF1, SRSF10, SRSF11, SRSF4, SSH2, SSR1, ST3GAL5, STAG1, STAG2, STAMBP, STK38L, STX16, STX17, STX3, STXBP1, SUCO, SUGP2, SUN2, SUPT16H, SUPT5H, SUPT6H, SURF6, SUSD6, SUZ12, SV2A, SYAP1, SYNE2, SYNJ2, SYT11, SYT5, SYVN1, SZRD1, TAB2, TAF11, TAOK1, TAP1, TARS3, TBC1D15, TBC1D4, TBC1D9, TBK1, TCAF1, TCERG1, TCF4, TDG, TENT4B, TENT5A, TESK1, TET2, TGFBRAP1, THAP5, THOC1, THOC2, THUMPD2, TLE1, TLE4, TM9SF2, TMCC1, TMCC2, TMED5, TMEM106B, TMEM245, TMEM259, TMEM38B, TMEM41B, TMEM87A, TMF1, TMOD1, TMOD2, TMX4, TNKS2, TNPO1, TNRC6A, TNRC6B, TNRC6C, TOPBP1, TOR1AIP1, TOX, TP53BP2, TPM3, TPP2, TPR, TRA2A, TRA2B, TRAFD1, TRAK2, TRIM23, TRIM33, TRIM8, TRIP12, TSLIG1, TSLIG2, TSNAX, TSPYL2, TTBK2, TTC28, TTC8, TUBGCP5, TUG1, TUNAR, TUT4, TWF1, TXNDC11, TXNDC12, TXNDC5, U2SURP, UBAP2L, UBE2Q1, UBE2R2, UBE3A, UBLCP1, UBXN2A, UBXN7, UFL1, UGGT2, UHMK1, UIMC1, ULK1, UNC13A, UNC50, USF3, USP1, USP12, USP14, USP15, USP34, USP47, USP53, USP7, USP9X, VAMP4, VEGFA, VGF, VHL, VPS13D, VPS26A, VPS39, VPS4A, VWA5A, WAC, WAPL, WBP11, WDFY1, WDR37, WDR45B, WLS, WNK1, WSB1, WWOX, XIAP, XPC, XPNPEP3, XPR1, XRN1, XRRA1, YAF2, YME1L1, YPEL2, YPEL3, YTHDC1, YTHDC2, YY1, ZBTB10, ZBTB20, ZBTB21, ZBTB43, ZBTB7A, ZC3H13, ZC3H14, ZC3H7A, ZCCHC14, ZCCHC2, ZCCHC9, ZDBF2, ZDHHC20, ZEB1, ZER1, ZFAND3, ZFC3H1, ZFP36L2, ZFP91, ZKSCAN1, ZMIZ1, ZNF146, ZNF160, ZNF197, ZNF302, ZNF318, ZNF326, ZNF395, ZNF397, ZNF451, ZNF503, ZNF554, ZNF555, ZNF608, ZNF638, ZNF652, ZNF664, ZNF709, ZNF721, ZNF766, ZNF770, ZNF778, ZNF791, ZNF821, ZRANB2, ZYG11B, ZZEF1

Column: NIHMS2107237-supplement-5.xlsx-DR-Gene
Genes (258): A2M, ABCA7, ACTN4, ADM, AGRN, ALB, ALPL, ALYREF, ANXA2, ANXA3, ANXA4, ANXA5, APEH, APOA1, APOA2, APOB, APOL1, APP, AREG, ATP1B1, ATP2B1, ATP5MC1, ATP5PD, BLTP3B, BPGM, BRD2, C1QL1, C1QTNF1, C1R, CALR, CCDC47, CCN1, CDH1, CDH3, CDH9, CEL, CHGA, CHGB, CHMP5, CLASP2, CLEC4G, COL6A3, COX4I1, CPA1, CPB1, CPD, CPE, CRP, CTNNB1, CTSB, CTSS, CX3CL1, CXCL1, CXCL11, CXCL2, DIABLO, DNAJC5, DSC1, DUOX2, DUOXA2, DYNC1I2, EDN3, EGFL6, EHD1, EHD4, EIF1AX, EIF4G1, ENO1, EPCAM, ERP29, F3, FKBP4, FLG2, FLNA, FLNB, FST, GAPDH, GINM1, GPI, GSTP1, H1-0, H1-4, H1-6, H2AC6, H2AZ1, H2BC17, H3-3A, HDAC7, HDDC2, HLA-A, HLA-B, HLA-C, HLA-DQA1, HLA-DRA, HLA-E, HMGN2, HNRNPA1, HNRNPC, HNRNPU, HSPA1B, HSPA5, HSPA8, HSPD1, IDS, IFNAR1, IGF2, IL32, ITGA2, ITGA3, ITGA6, ITGB4, ITGB6, ITIH2, ITIH4, JAG1, LAMC2, LAMP1, LAPTM5, LDHA, LDLR, LGALS4, LGALS8, LGMN, LMNA, LRP10, LSR, MAP4, MAPRE1, MARVELD2, MDH1, MET, MFSD8, MIA2, MMP10, MMP14, MMP7, MPP2, MTHFR, MVP, MX1, MYH9, MYO1B, MYO9B, NDRG2, NDUFAB1, NEDD8, NME2, NPM1, NRXN1, NUCB1, NUCB2, NUCKS1, OCLN, OFD1, OPTN, OSMR, P4HB, PAM, PARP4, PCSK1, PCSK1N, PCSK2, PDE4D, PDIA2, PDIA3, PDIA6, PECAM1, PGK1, PI4K2A, PIGR, PKM, PLG, PLOD2, PLXNB2, PPP5C, PPT1, PRDX1, PRDX2, PRKCSH, PRRC2C, PSMA1, PSMA7, PSME1, QDPR, RAB1B, RAN, RCN1, REG1A, RNF213, RPL24, RPL27, RPL29, RPL3, RPL38, RPL7A, RPLP2, RPS27A, RTCB, RTN4, SCAMP1, SCAMP3, SCG2, SCG3, SCG5, SCN10A, SCN11A, SCN4A, SDCBP, SDS, SEMA4B, SERPINA1, SEZ6, SEZ6L2, SHROOM2, SIL1, SIRPA, SLC37A3, SLC38A2, SLC39A14, SLC3A2, SLC4A5, SORL1, SQOR, SQSTM1, ST13, ST14, STOM, STUB1, SYNGR2, TENM2, TF, TFRC, TGFBI, THUMPD1, TINAGL1, TMEM179B, TNFSF10, TNIP1, TOLLIP, TPPP3, TSC2, TSNAX, TUBA1B, TUBA1C, TUBB, TUBB4B, UBA1, UGDH, UQCRC2, USP13, VAMP2, VCAM1, VDAC2, VGF, VIM, WDR77, YWHAB, ZNF586

Column: NIHMS2107237-supplement-5.xlsx-DP-Gene
Genes (38): ABCA7, ALB, APOA2, BLMH, CASP14, CDH2, CHRM5, CNTLN, CSTA, DMKN, DSC1, ENO1, FCMR, GAPDH, H2BC17, HAL, HDAC7, HEATR1, MAP4, MFSD8, PGK1, PKHD1L1, RPL38, RPS23, RPS4X, SBSN, SCG3, SERPINA1, SPP1, TENM2, TIAM2, TMEM87B, TPD52, TPTE, TTN, WNT5A, XK, ZBTB8B

Column: NIHMS2107237-supplement-5.xlsx-DQ-Gene
Genes (126): ABCA5, ADGRG1, ALB, APOA1, APP, AQP1, ARAP2, ARHGAP1, ASPM, ATP1A1, ATP5MC1, BRD10, BST2, C1QBP, CACNA1D, CASKIN2, CCT2, CDC6, CDH1, CDH2, CES2, CFAP46, CHD9, CHGA, CHGB, CHRNA5, CIRBP, CPD, CPE, CPXM1, CTSS, DENND5B, ECSCR, EEF1A1, EPC2, FAM91A1, FAT1, FGA, FLG, FLG2, FLNA, FN1, GAPDH, GCK, GJA1, HEATR1, HLA-A, HLA-B, HLA-C, HLA-DQA2, HLA-DRA, HLA-E, HP1BP3, HRG, HRNR, HSP90AA1, HSPA1B, HYDIN, IAPP, IFITM1, IFITM2, IL31RA, IQGAP1, ITGA2, JUND, KCNA1, KCNN4, KIDINS220, LDHA, LRRC41, LYST, MAN1A1, MAP2K5, MAP4, MDH2, MST1R, MTDH, MVP, MYH9, MYO1H, NDUFAB1, OCLN, PCSK1N, PDHA1, POR, PRB3, PRR4, RAN, RPL3, RPL30, RPL8, RPS2, RPS27A, RYR3, S100A8, SCAMP3, SCG2, SCG3, SCN10A, SECTM1, SH3BP1, SHISA7, SLC23A3, SLC25A5, SPINT2, ST13, TBC1D21, TMC4, TPD52, TSC2, TSPAN8, TTN, TTYH1, TTYH2, TUBB, TYK2, UBD, UBXN4, UGT1A4, VDAC1, VGF, VTA1, WDR76, ZBTB8B, ZDHHC1, ZNF142

Column: NIHMS2107237-supplement-5.xlsx-Class_I-Gene
Genes (2362): AAMP, AATF, ABCA7, ABCB1, ABCB6, ABCC4, ABCC6, ABCC8, ABCD3, ABCE1, ABCG1, ABHD16A, ABHD17B, ABI2, ABL1, ABR, ACACA, ACACB, ACAD10, ACAD11, ACBD5, ACD, ACLY, ACO1, ACOX1, ACOX3, ACP2, ACSL1, ACSL3, ACSL4, ACSL5, ACTB, ACTL6A, ACTN1, ACTN4, ACTR1B, ACTR3, ADAM10, ADAMTS9, ADAR, ADCY6, ADD1, ADGRF3, ADGRV1, ADH1A, ADIPOR1, ADPRS, AFAP1L2, AFDN, AFF3, AFF4, AGPAT3, AGPS, AGT, AGTR1, AGXT, AHCYL1, AHNAK, AHR, AIFM1, AIFM2, AIP, AK8, AKAP13, AKAP9, AKIP1, AKIRIN2, AKR1A1, AKR1B1, AKR1C2, AKT3, ALAS1, ALB, ALDH1A1, ALDH1A3, ALDOA, ALG8, ALKBH5, ALOX5, ALPK3, ALYREF, AMD1, AMFR, AMHR2, AMOTL2, AMPD2, AMZ2, ANAPC1, ANAPC16, ANGEL1, ANK3, ANKH, ANKLE2, ANKRD10, ANKRD12, ANKRD18B, ANKRD26, ANKRD46, ANKRD52, ANKS1A, ANO6, ANXA1, ANXA11, ANXA2, ANXA4, AP1G2, AP1M2, AP2A1, AP2A2, AP2B1, AP2M1, AP3B1, AP3B2, AP3D1, AP3M1, AP5Z1, APBB1, APC, API5, APMAP, APOA1, APOBEC3B, APOL1, APOL2, APOL4, APOL6, APP, APPBP2, APPL2, ARAF, ARCN1, ARF1, ARF3, ARF5, ARFGAP2, ARFGAP3, ARFGEF1, ARFGEF2, ARHGAP1, ARHGAP26, ARHGAP35, ARHGAP40, ARHGAP5, ARHGAP6, ARHGDIB, ARHGEF11, ARHGEF12, ARHGEF17, ARHGEF3, ARHGEF40, ARHGEF5, ARID1A, ARID2, ARID5B, ARL6IP1, ARMC3, ARMCX2, ARMH2, ARPC3, ARPIN, ARRDC3, AS3MT, ASAP1, ASAP2, ASCC3, ASF1B, ASMTL, ASNS, ASXL1, ATAD1, ATF6, ATF7IP, ATG101, ATG13, ATG14, ATG3, ATM, ATN1, ATP11A, ATP11B, ATP13A2, ATP13A3, ATP13A5, ATP1A1, ATP1B1, ATP2A2, ATP2B1, ATP2C1, ATP5F1B, ATP5MC1, ATP5MC2, ATP5MC3, ATP5MG, ATP5MJ, ATP5MK, ATP5PO, ATP6AP1, ATP6AP2, ATP6V0A1, ATP6V0B, ATP6V0C, ATP6V0D1, ATP6V0E1, ATP6V1A, ATP6V1B2, ATP6V1C1, ATP6V1D, ATP6V1F, ATP8A1, ATP8B4, ATP9A, ATRN, ATXN10, AVL9, B2M, B4GAT1, BACE2, BACH1, BAG5, BAG6, BAIAP3, BANF1, BANP, BAZ1A, BAZ2A, BBS1, BBS2, BCAR1, BCCIP, BCL9, BCLAF1, BCOR, BDKRB2, BHLHE40, BHLHE41, BIN3, BIRC6, BLM, BLOC1S1, BLTP2, BLTP3A, BOD1L1, BORCS8, BRAF, BRK1, BRPF3, BSG, BSPRY, BTF3, BTG1, BTN3A1, BTRC, BUB3, BZW2, C16orf86, C1QL1, C1QTNF9, C1S, C1orf162, C22orf42, C2CD4A, C3, C5orf58, C6orf89, C7orf25, CAB39L, CABIN1, CACNA1A, CACNA1D, CAD, CADPS, CADPS2, CALCOCO1, CALM3, CALML4, CAMLG, CAMSAP1, CANX, CAPN2, CAPNS1, CAPRIN1, CARNMT1, CASD1, CASP2, CAVIN3, CBX6, CC2D1A, CCDC107, CCDC110, CCDC127, CCDC141, CCDC22, CCDC28A, CCDC47, CCDC50, CCDC59, CCDC88C, CCDC93, CCNA2, CCND1, CCND3, CCNG2, CCPG1, CCR10, CCT2, CCT3, CCT4, CCT5, CCT6A, CCT8, CD274, CD2AP, CDC14A, CDC42BPA, CDC5L, CDH23, CDHR2, CDK10, CDK11A, CDK17, CDK5R2, CDK5RAP3, CDK6, CDK9, CDKN1C, CDS2, CDY2A, CDYL, CEBPB, CEP128, CEP170B, CEP250, CEP85, CEPT1, CERT1, CFAP298, CFAP36, CFAP65, CFAP74, CFB, CFDP1, CFL1, CFLAR, CHADL, CHD1L, CHD3, CHD4, CHD7, CHD9, CHDH, CHERP, CHGA, CHGB, CHMP2A, CHMP3, CHMP5, CHPF2, CHRAC1, CHRNE, CHUK, CIAO3, CIB1, CIMAP1B, CIRBP, CISH, CIZ1, CKB, CLASP1, CLASP2, CLCN6, CLDN1, CLDN8, CLINT1, CLIP1, CLIP3, CLOCK, CLPP, CLPTM1, CLPX, CLSTN3, CLTC, CLU, CMIP, CMTR1, CNDP2, CNN3, CNNM4, CNOT1, CNOT10, CNOT9, CNP, COASY, COBL, COG6, COL15A1, COL18A1, COL1A1, COL3A1, COL6A1, COL6A3, COL7A1, COMMD3, COMMD9, COMT, COPA, COPB1, COPB2, COPG1, COPS2, COPS3, COPS5, COPS6, COPS7A, CORO6, CORO7, COX18, COX4I1, COX5A, COX6A1, COX6C, COX7A2, CP, CPD, CPE, CPNE8, CPSF1, CPSF2, CPVL, CR1, CREB1, CREB3L1, CREBBP, CREM, CRMP1, CROCC, CRYBG1, CRYBG3, CRYM, CSAD, CSDE1, CSE1L, CSNK1A1, CSNK2A1, CSNK2B, CST3, CSTF1, CSTF3, CTBP1, CTNNA1, CTNNA3, CTNNB1, CTNND1, CTSC, CTSE, CTSS, CTTNBP2, CUL2, CUL3, CUL5, CUL7, CUX1, CWF19L1, CX3CL1, CXCL11, CXCL2, CXCL8, CYB5R4, CYFIP1, CYFIP2, CYP11B1, CYP26B1, CYP2C18, CYP2U1, CYP46A1, DAAM1, DAB2, DAD1, DAG1, DAPK1, DAPK2, DAPK3, DAZAP2, DBN1, DBNL, DCAF1, DCAF12, DCAF7, DCAF8, DCHS1, DCPH1, DCTN1, DCTN2, DCTN3, DCTN6, DCUN1D4, DCUN1D5, DDB1, DDOST, DDX1, DDX18, DDX20, DDX21, DDX24, DDX3X, DDX3Y, DDX5, DDX51, DDX54, DDX6, DDX60, DDX60L, DEGS1, DEK, DENND6A, DEPP1, DERL1, DERL2, DGKH, DHCR24, DHRS12, DHRS3, DHX15, DHX30, DHX36, DHX8, DHX9, DICER1, DIDO1, DIMT1, DIP2A, DIP2B, DIPK2B, DIRAS2, DIS3L2, DISP2, DKC1, DMRT1, DMXL1, DNAAF11, DNAH10, DNAH2, DNAH8, DNAJB1, DNAJB12, DNAJC11, DNAJC12, DNAJC6, DNAJC7, DNALI1, DNER, DNHD1, DNM1L, DNM2, DNMT1, DNTTIP2, DOCK11, DOK4, DOP1B, DOT1L, DPY19L3, DPY19L4, DPYD, DPYSL2, DPYSL3, DRG1, DSN1, DSP, DST, DSTN, DTX3L, DUOX2, DUOXA2, DUSP1, DUSP2, DUSP3, DUSP5, DUSP6, DYNC1H1, DYNC1LI2, DYNC2H1, DYNLRB1, DYNLT1, DZIP3, E4F1, ECE1, ECPAS, EDC4, EEA1, EEF1A1, EEF1G, EEF2, EFCAB13, EFHC1, EFNB1, EFR3A, EGFR, EHBP1, EHD1, EHD2, EHD4, EIF1AX, EIF2AK1, EIF2AK2, EIF2AK3, EIF2S2, EIF3A, EIF3C, EIF3D, EIF3E, EIF3F, EIF3G, EIF3H, EIF3I, EIF3K, EIF3M, EIF4A1, EIF4G1, EIF4G2, EIF5, EIF5A, EIF6, ELAC2, ELAVL1, ELF1, ELF3, ELL, ELN, ELOVL1, ELOVL5, ELOVL7, ELP2, ELP3, ELP5, EMC10, EMC4, EMD, ENC1, ENO1, ENPP2, ENTREP3, EP300, EPAS1, EPB41L3, EPM2AIP1, EPRS1, EPS15, EPS15L1, EPS8, EPS8L2, EPSTI1, ERAP2, ERBIN, ERGIC1, ERGIC3, ERLIN1, ERN1, ERO1A, ERP27, ERP29, ERP44, ESPL1, ESRP1, ESYT1, ETFB, ETS2, EXD1, EXOC1, EXOC3, EXOC5, EXOSC3, EXT2, EZH2, EZR, F5, F8, F8A1, FABP5, FADS1, FADS2, FAIM, FAM114A1, FAM120A, FAM120B, FAM120C, FAM149A, FAM171B, FAM186A, FANCA, FAR1, FARSB, FASN, FAT2, FAT3, FAU, FBLIM1, FBXL16, FBXL18, FBXL3, FBXL4, FBXL5, FBXL6, FBXL8, FBXO22, FBXO25, FBXO28, FBXO3, FBXO31, FBXO32, FBXO46, FBXO8, FBXO9, FBXW11, FCHO2, FDFT1, FDPS, FEM1B, FER, FERMT3, FERRY3, FEZ1, FFAR3, FGD6, FHIP2A, FIBP, FKBP5, FKBP8, FKBP9, FLII, FLNA, FLNB, FLOT1, FMNL3, FN1, FNDC3A, FNDC3B, FOXP1, FRA10AC1, FRMD4A, FRRS1, FRS2, FRYL, FSD1L, FTO, FXYD6, FYTTD1, G3BP1, G3BP2, GABPB1, GABPB2, GAD1, GAK, GALK2, GALNT2, GAPDH, GART, GAS2L3, GATM, GBA1, GBE1, GBF1, GBP1, GBP2, GBP3, GBP4, GBP5, GBP7, GCC2, GCG, GCN1, GDA, GDF6, GDF9, GDI1, GDI2, GEM, GFOD2, GFPT1, GFPT2, GFRA1, GGCX, GGT5, GHDC, GIGYF1, GIGYF2, GINM1, GINS4, GIPC1, GK, GLP1R, GLYR1, GMEB1, GMPR2, GMPS, GNA14, GNAO1, GNAS, GNB1, GNB2, GNB5, GOLGA2, GOLGA4, GOLGA5, GOLGB1, GPAA1, GPATCH4, GPD2, GPI, GPRASP1, GPRC6A, GPX1, GREB1L, GRHL2, GRIA4, GRIN3B, GSN, GSTM3, GSTM5, GSTP1, GSTT1, GTF2B, GTF2H2, GTF2I, GTF3C1, GTPBP6, GUCY1B1, GYS1, H1-2, H1-4, H2AC20, H2AC4, H2AC6, H2AC7, H2AZ1, H2BC11, H2BC12, H3-3A, H4C1, HAAO, HABP2, HACD3, HACE1, HAT1, HAUS4, HBA1, HBB, HBEGF, HBS1L, HDAC4, HDAC5, HDLBP, HEATR1, HECTD1, HECTD4, HELZ2, HERC4, HERC5, HERC6, HES1, HEXA, HEXB, HIF1A, HIGD1A, HINFP, HIPK1, HIPK2, HIPK3, HIVEP2, HIVEP3, HK1, HLA-A, HLA-B, HLA-C, HLA-DOA, HLA-DQA2, HLA-DRA, HLA-DRB1, HLA-DRB3, HLA-E, HLTF, HM13, HMCES, HMGCR, HMOX1, HNRNPA0, HNRNPA2B1, HNRNPA3, HNRNPC, HNRNPDL, HNRNPF, HNRNPH1, HNRNPH2, HNRNPH3, HNRNPK, HNRNPL, HNRNPLL, HNRNPM, HNRNPR, HOOK1, HOXD1, HPCAL4, HPS5, HPS6, HSD17B4, HSP90AA1, HSP90AB1, HSP90B1, HSPA1B, HSPA4, HSPA5, HSPA8, HSPD1, HSPH1, HTT, HUS1B, HUWE1, HYPK, IARS1, ICAM1, ID1, ID2, ID3, ID4, IDI1, IDO1, IDUA, IER2, IFI16, IFI30, IFI35, IFI44, IFI6, IFIH1, IFIT2, IFIT3, IFIT5, IFITM1, IFITM2, IFT122, IFT140, IFT38, IFT57, IFT70A, IFT81, IGF2BP2, IGF2R, IGFBP3, IGFBP7, IGSF9B, IKBIP, IL18BP, IL1A, IL1B, IL32, ILF2, ILK, ILKAP, ILRUN, IMMT, IMPDH2, INA, INCENP, INF2, INIP, INPP4A, INS, INSM1, INSR, INTS15, IPMK, IPO4, IPO7, IPO9, IQCN, IQGAP1, IQGAP2, IRAK2, IRF2BP2, IRF3, IRF9, ISG15, ISOC2, IST1, ISY1, ISYNA1, ITGA1, ITGA2, ITGA3, ITGA7, ITGA8, ITGAV, ITGB1, ITGB3, ITGB3BP, ITGB6, ITPA, ITPR1, ITPR2, ITPR3, ITSN2, IVNS1ABP, JAK1, JAZF1, JCAD, JUN, JUNB, JUP, KANK1, KANSL1, KARS1, KAT6B, KAT8, KBTBD2, KCNH2, KCNJ14, KCNN1, KCNS3, KCTD15, KDM1A, KDM5A, KDM5C, KDM8, KEAP1, KIAA1217, KIAA1671, KIF13A, KIF13B, KIF1A, KIF20A, KIF21A, KIF26B, KIF3A, KIFAP3, KIFBP, KLC3, KLHDC8B, KLHL13, KLHL15, KLHL9, KMO, KMT2C, KPNA1, KPNA3, KPNA6, KPNB1, KRIT1, KSR1, L3HYPDH, LACTB2, LAD1, LAGE3, LAMA3, LAMA5, LAMB3, LAMC2, LAMTOR4, LAMTOR5, LAP3, LASP1, LATS2, LCMT2, LDHA, LDOC1, LENG8, LIG4, LIMA1, LIMCH1, LIMK2, LIMS3, LIN54, LIX1L, LLPH, LMNA, LMO7, LNPEP, LONP2, LONRF2, LOXHD1, LOXL3, LPCAT3, LRBA, LRCH3, LRFN1, LRFN4, LRP1, LRPAP1, LRRC15, LRRC20, LRRC42, LRRC47, LRRC53, LRRC59, LRRC74A, LRRTM4, LRTM3, LSM14A, LTA4H, LY6L, LYN, LYPLA2, LYRM1, LYSMD1, LYST, MACF1, MACROH2A1, MAD1L1, MAD2L2, MAFB, MAFG, MAGED1, MAGED2, MAGEE1, MAGEF1, MAGT1, MAK16, MALT1, MAN1A1, MAN1C1, MANBA, MAP1B, MAP3K11, MAP4, MAP7D1, MAPK14, MAPK8IP3, MAPKAPK2, MARCHF6, MARCHF7, MARCKS, MARCO, MARF1, MARK3, MAST4, MASTL, MAT2B, MATR3, MBIP, MBNL1, MBNL2, MBOAT4, MCF2L2, MCL1, MCM6, MCMBP, MCTS1, MCUR1, MDN1, MEA1, MECP2, MED14, MED18, MED23, MED25, MED26, MED27, MED6, MEIOSIN, MET, METAP1, METAP2, METTL13, METTL9, MFN2, MGST3, MIA2, MIA3, MICAL3, MICU1, MIDN, MKNK1, MKS1, MKX, MLF2, MLKL, MLPH, MLX, MMEL1, MMP1, MMP10, MMP19, MMP7, MMS19, MMUT, MNAT1, MOB1A, MON1B, MON2, MORC4, MORF4L1, MORF4L2, MOV10, MPDZ, MPP2, MPP7, MRFAP1L1, MRLN, MROH2A, MRPL28, MRPL43, MRPS6, MRPS7, MRPS9, MRTFB, MRTO4, MSANTD4, MSH6, MSMO1, MSN, MT-ATP6, MT-CO1, MT-CO2, MT-ND6, MTA2, MTERF1, MTHFD1L, MTHFD2, MTMR11, MTMR6, MTOR, MTR, MTREX, MVP, MX1, MXRA7, MXRA8, MYBPC3, MYH14, MYH9, MYL12A, MYL12B, MYL4, MYL6, MYLK, MYO10, MYO18A, MYO19, MYO1B, MYO1C, MYO1D, MYO1E, MYO6, MYO9B, MYSM1, N4BP2L2, NAA20, NAA25, NACAD, NAGK, NAGPA, NAMPT, NAP1L1, NAPA, NASP, NAT10, NAV2, NAXE, NBN, NCAM2, NCDN, NCKAP1, NCKIPSD, NCOA7, NCOR2, NCSTN, NDN, NDRG4, NDST4, NDUFA1, NDUFA11, NDUFA13, NDUFA3, NDUFA6, NDUFA8, NDUFAB1, NDUFB10, NDUFB3, NDUFB6, NDUFC2, NDUFS1, NDUFS5, NEDD4L, NEDD9, NEFM, NELFCD, NENF, NEO1, NEU1, NF1, NFAT5, NFATC2IP, NFE2L1, NFE2L2, NFIL3, NFKB1, NFKB2, NFKBIA, NFKBIE, NFKBIZ, NFYA, NFYC, NGLY1, NHERF1, NIBAN2, NIPBL, NISCH, NLRC5, NLRP2, NME2, NMRK1, NMUR1, NOL10, NOL11, NOL9, NOMO2, NOMO3, NONO, NOP58, NOS2, NOS3, NPC2, NPEPPS, NPLOC4, NPM1, NPPB, NR1D1, NR1D2, NR2C2AP, NR4A2, NR5A2, NRBP1, NRBP2, NRDC, NRF1, NRL, NRP1, NSA2, NSMCE3, NT5C2, NT5DC1, NT5DC2, NTMT1, NTMT2, NTPCR, NUB1, NUCLEOLIN, NUDC, NUDT14, NUDT22, NUP133, NUP160, NUP188, NUP205, NUP210, NUP85, NUPR1, NUS1, NWD1, NXPE3, NYNRIN, OAS1, OAS2, OAS3, OCA2, OCRL, ODC1, OGA, OGT, OLFM2, OOSP2, OPA1, OR13H1, OR51I2, OR52W1, OR5M11, ORMDL1, ORMDL2, ORMDL3, OS9, OSBPL2, OSER1, OSGEP, OTOGL, OTUB1, OTUD4, OTULINL, OVCA2, OVOL1, OXA1L, P4HA1, P4HA2, PABIR2, PABPC4, PACRG, PAFAH1B1, PAFAH1B2, PAIP2, PALLD, PALM2AKAP2, PAM, PANK1, PANX3, PAPSS1, PAPSS2, PARK7, PARP1, PARP14, PARP3, PARP4, PATJ, PAWR, PAX6, PBRM1, PCBP1, PCBP2, PCDH11X, PCDHB14, PCDHGA11, PCDHGC3, PCLO, PCNA, PCNX3, PCSK1, PCSK1N, PCSK2, PCYT1A, PDCD10, PDCD11, PDCD5, PDCD6IP, PDE4DIP, PDGFRA, PDIA3, PDIA4, PDK4, PDLIM4, PDLIM5, PDP2, PDPK1, PDPN, PDS5A, PDSS2, PDXDC1, PDXK, PDZD11, PDZD8, PDZK1IP1, PELP1, PEX5, PEX6, PFDN2, PFDN5, PFDN6, PFKFB2, PGAP1, PGD, PGK1, PHB1, PHF10, PHF2, PHF23, PHF3, PHGDH, PHIP, PHKB, PHLDB3, PHPT1, PHRF1, PHYHD1, PHYHIPL, PI4KA, PICALM, PICK1, PIEZO1, PIGQ, PIGT, PIGU, PIGX, PIK3R1, PIK3R2, PIK3R4, PIM1, PITHD1, PJA1, PKD1, PKDREJ, PKM, PKP3, PLA2G4F, PLAAT3, PLAAT4, PLAU, PLCB4, PLCG2, PLCL2, PLCXD3, PLD3, PLEC, PLEKHH1, PLEKHM2, PLGRKT, PLIN2, PLOD2, PLPP5, PLRG1, PLS3, PLSCR1, PLXDC2, PLXNA2, PMEPA1, PNN, PNPLA2, PNPLA7, PNRC2, POC5, POGLUT1, POLB, POLE3, POLH, POLK, POLQ, POLR2A, POLR2B, POLR2E, POLR2G, POLR2L, POP1, POTEI, POU1F1, PPAN, PPARD, PPFIA1, PPIH, PPIL2, PPL, PPM1D, PPM1F, PPM1G, PPM1H, PPP1CA, PPP1CB, PPP1R7, PPP2R1A, PPP2R1B, PPP2R5E, PPP3CB, PPP3R1, PPP4R2, PPP4R3A, PPP4R3B, PPP6R3, PPY, PRDM10, PRDM4, PRDX2, PRDX5, PRELID1, PRELID3B, PREX2, PRKAR1A, PRKCD, PRKDC, PRMT1, PROSER2, PROX1, PRPF19, PRPF8, PRPS1, PRPSAP1, PRR14L, PRRC2C, PRUNE2, PRXL2B, PSAT1, PSENEN, PSMA2, PSMA3, PSMA6, PSMB1, PSMB10, PSMB2, PSMB3, PSMB4, PSMB7, PSMB8, PSMB9, PSMC4, PSMC5, PSMC6, PSMD1, PSMD12, PSMD13, PSMD14, PSMD2, PSMD3, PSMD4, PSMD5, PSMD7, PSMD8, PSME1, PSME2, PSME3, PSME3IP1, PSMG2, PSPC1, PTBP1, PTBP2, PTBP3, PTDSS1, PTGIS, PTGS1, PTGS2, PTK2, PTK2B, PTK7, PTOV1, PTP4A1, PTPN23, PTPN3, PTPN6, PTPRD, PTPRF, PTPRN, PTPRQ, PTPRT, PUF60, PUM1, PURB, PUS7L, PWP2, PXDNL, PXMP2, PYGB, PYGL, QKI, QPCT, QRICH1, RAB11A, RAB20, RAB25, RAB3C, RAB3GAP1, RAB7A, RABAC1, RABGAP1, RABL3, RAC2, RACK1, RAD1, RAD23B, RAI14, RALY, RAMAC, RAN, RANBP2, RANBP9, RANGAP1, RAP1GDS1, RARS1, RASA2, RASD1, RASGRP1, RASSF5, RASSF6, RBBP4, RBBP6, RBM12, RBM22, RBM25, RBM26, RBM39, RBM4, RBM47, RBM4B, RBM6, RBM8A, RBMXL1, RBPJ, RBPMS, RCN1, RCN2, RCOR1, REC8, REEP4, RELA, RESF1, RETREG3, REXO5, RFC1, RFX6, RGL1, RGS2, RGS22, RGS4, RGS9, RHBDF2, RHEB, RHOBTB3, RHOT1, RHOT2, RICTOR, RIGI, RILP, RILPL1, RIOK3, RIPK2, RIPK3, RIPOR1, RIPOR2, RLIM, RMC1, RMP64, RNF103, RNF146, RNF181, RNF20, RNF213, RNF6, RNFT2, RNMT, RO60, ROCK1, RPF2, RPH3AL, RPL10A, RPL11, RPL12, RPL13A, RPL14, RPL15, RPL19, RPL21, RPL22, RPL22L1, RPL23A, RPL24, RPL26, RPL27, RPL3, RPL35, RPL35A, RPL36, RPL38, RPL4, RPL5, RPL7, RPL7A, RPL7L1, RPL9, RPLP1, RPLP2, RPN1, RPN2, RPS11, RPS12, RPS16, RPS17, RPS19, RPS19BP1, RPS2, RPS21, RPS23, RPS26, RPS27A, RPS29, RPS3A, RPS5, RPS6, RPS6KA3, RPS6KA5, RPS7, RPS8, RPS9, RPSA, RRAGB, RRAGC, RRBP1, RRM1, RRP12, RSAD2, RSBN1L, RSL1D1, RSU1, RTN1, RTN3, RTN4, RTRAF, RUFY2, RUNDC3A, RUSF1, RUVBL2, RWDD2A, RXRA, RYR1, S100A10, S100A16, S100A6, S100A9, SAGE1, SAMD4B, SAMD9, SARAF, SART1, SAT1, SCAF1, SCAF11, SCD, SCD5, SCG2, SCG5, SCN4A, SCNM1, SCO1, SCOC, SCPEP1, SCRN2, SDC4, SDCBP, SEC11C, SEC14L1, SEC14L4, SEC16A, SEC23A, SEC23B, SEC24B, SEC24C, SEC24D, SEC31A, SEC61A1, SEC61A2, SEC61B, SECISBP2, SECTM1, SEL1L, SEL1L3, SELENOF, SELENOT, SENP6, SEPTIN4, SEPTIN6, SEPTIN7, SEPTIN9, SERPINA1, SERPINB2, SERPINB7, SERPING1, SESN1, SESN2, SET, SETD3, SF3A1, SF3B1, SF3B2, SF3B3, SGCB, SGPP2, SH2D4A, SH3D19, SH3GL2, SH3GLB1, SH3KBP1, SH3RF2, SH3YL1, SHKBP1, SHQ1, SHTN1, SIAE, SIGIRR, SIGLEC5, SIL1, SIM2, SIN3A, SIN3B, SINHCAF, SIPA1L3, SIRT7, SKAP2, SLC10A6, SLC11A2, SLC17A6, SLC18B1, SLC25A5, SLC25A53, SLC25A6, SLC26A3, SLC26A4, SLC26A8, SLC29A4, SLC2A11, SLC2A13, SLC2A2, SLC2A6, SLC30A7, SLC35E1, SLC35F5, SLC35H1, SLC37A4, SLC38A10, SLC38A2, SLC38A6, SLC39A14, SLC3A1, SLC4A9, SLC5A5, SLC61A1, SLC6A6, SLC75A1, SLC7A1, SLC7A2, SLC9A8, SLFN5, SLITRK3, SLMAP, SLX1A, SMARCA1, SMARCA4, SMARCA5, SMARCB1, SMARCC1, SMARCD1, SMC1A, SMC3, SMC5, SMG1, SMS, SMU1, SNAPC1, SND1, SNRK, SNRNP200, SNRNP40, SNTB2, SNURF, SNX11, SNX14, SNX27, SNX8, SOCS6, SOD2, SON, SORL1, SOS1, SOX9, SP100, SP110, SPAG7, SPATA1, SPATA13, SPCS1, SPCS2, SPECC1L, SPG11, SPG21, SPIN1, SPRYD3, SPSB3, SPTAN1, SPTBN1, SPTBN5, SPTLC1, SPX, SQLE, SREBF2, SRP14, SRP54, SRP68, SRPK2, SRPRA, SRPRB, SRSF10, SRSF3, SRSF9, SS18, SSB, SSR1, SSR4, SSTR4, SSU72, ST13, STAB1, STAG1, STARD13, STARD5, STARD7, STAT1, STAT2, STAT3, STAT4, STAT5A, STAT6, STATH, STAU1, STEEP1, STK17A, STK25, STK3, STK38L, STK40, STMN1, STOML1, STT3A, STT3B, STX17, STX18, STX4, STXBP1, STXBP2, STXBP3, STXBP5, STYK1, STYXL1, SUB1, SUGP2, SUMO2, SUN2, SUPT4H1, SUPT6H, SUPT7L, SURF4, SURF6, SUSD2, SUSD3, SUSD6, SYN1, SYNCRIP, SYNE2, SYNRG, SYP, SYT11, SYT4, SYT7, TACC1, TAF1, TAF13, TAF1A, TAF1C, TAF1L, TAF2, TAF7L, TAF9, TAFA3, TAGLN2, TAMALIN, TAOK3, TAP1, TAP2, TAPT1, TARDBP, TARM1, TARS1, TAS2R16, TAS2R50, TASOR2, TBC1D12, TBC1D2B, TBC1D8B, TBC1D9, TBC1D9B, TBCB, TBK1, TBL3, TCAF1, TCAF2, TCEAL9, TCF25, TCIRG1, TCTN1, TDP2, TEFM, TENT2, TENT4B, TENT5A, TENT5C, TFE3, TFEB, TFRC, TGFBR1, TGIF1, TGOLN2, THBS4, THOC2, THOC7, TIA1, TIMM23, TIMP1, TINAGL1, TJP1, TJP2, TLN1, TM2D3, TM4SF4, TM9SF4, TMBIM6, TMC6, TMCC3, TMCO1, TMCO6, TMED10, TMED3, TMED7, TMED9, TMEM147, TMEM17, TMEM179B, TMEM185B, TMEM214, TMEM219, TMEM234, TMEM258, TMEM263, TMEM33, TMEM35B, TMEM38A, TMEM41B, TMEM43, TMEM47, TMEM9B, TMPRSS9, TMT1A, TMTC1, TMTC3, TNC, TNFSF10, TNFSF12, TNKS, TNKS2, TNPO2, TNS1, TNS3, TOB1, TOLLIP, TOM1, TOMM20, TOMM40L, TOMM5, TOMM70, TOP1, TOP2A, TOP2B, TOR1A, TOR1AIP1, TOR1B, TP53BP2, TP53RK, TPD52, TPR, TRABD, TRAF1, TRAF4, TRAFD1, TRAP1, TRAPPC1, TRAPPC2L, TRAPPC3, TRAPPC4, TRAPPC5, TRAPPC9, TRIM11, TRIM2, TRIM22, TRIM25, TRIM26, TRIM28, TRIM37, TRIM44, TRIM45, TRIM56, TRIP11, TRIP12, TRIP6, TRMT6, TRNP1, TRO, TRPA1, TRPC4AP, TRRAP, TSC2, TSC22D2, TSEN34, TSEN54, TSNAX, TSPAN16, TSPEAR, TSPYL1, TSR1, TTC17, TTC21B, TTC39A, TTC39C, TTC8, TTF1, TTF2, TTN, TUBA1B, TUBA3D, TUBB, TUFT1, TUSC3, TXNDC11, TXNDC5, TXNDC9, TXNIP, TXNL1, TXNL4A, TYMP, TYRO3, U2AF2, UAP1, UBA1, UBA52, UBA7, UBAP2L, UBE2D2, UBE2J2, UBE2K, UBE2QL1, UBE2V1, UBE2Z, UBE3C, UBE4A, UBQLN1, UBQLN2, UBQLN3, UBR1, UBR2, UBR4, UBR5, UBTF, UBXN4, UCHL1, UCHL3, UCKL1, UEVLD, UFD1, UFL1, UGDH, UHMK1, UMPS, UNC13A, UPF1, UPP1, UQCC5, UQCR10, URM1, USF1, USO1, USP10, USP11, USP14, USP15, USP2, USP7, USP9X, USP9Y, UTP4, UTP6, UTRN, VAT1L, VAX1, VCL, VCP, VDAC1, VGF, VIM, VIRMA, VKORC1, VPS13C, VPS13D, VPS18, VPS25, VPS28, VPS29, VPS35, VPS35L, VPS41, VPS51, VRK2, VTN, VWA3B, VWA5A, VWCE, VWDE, VWF, WAC, WARS1, WARS2, WASHC4, WASHC5, WDR11, WDR20, WDR26, WDR27, WDR3, WDR36, WDR43, WDR45, WDR49, WDR6, WDR64, WDR7, WDR81, WDTC1, WFS1, WHRN, WNT4, WRNIP1, XIRP1, XKRX, XPO1, XPOT, XRCC5, XRCC6, XRN1, XRN2, YAE1, YEATS4, YIF1A, YIPF2, YME1L1, YTHDC1, YTHDF1, YTHDF2, YWHAE, YWHAQ, ZAN, ZBED5, ZBTB20, ZC3H14, ZC3HAV1, ZFC3H1, ZFP36L1, ZFYVE21, ZGRF1, ZHX1-C8orf76, ZHX3, ZMIZ1, ZMPSTE24, ZMYM2, ZMYND8, ZNF2, ZNF264, ZNF267, ZNF276, ZNF292, ZNF322, ZNF324, ZNF341, ZNF469, ZNF490, ZNF510, ZNF526, ZNF548, ZNF557, ZNF592, ZNF627, ZNF669, ZNF706, ZNF829, ZNF878, ZNFX1, ZP4, ZW10, ZYG11B, ZZZ3
